Paper: PMC11368877 (part 4 of 4)
Gene lists read by software from the paper's tables and supplementary files (Rummagene). Names were converted to human gene symbols, whatever the organism studied; row order is not kept.

Column: Table2.xlsx-CCUPS-Human_papillomavirus_infection
Genes (18): AXIN2, CCNA2, CCND1, CDK4, CDK6, COL1A1, COL1A2, COL4A1, FZD3, GNAS, HES6, ITGA9, LAMB2, PPP2R5C, SPP1, TUBG1, VEGFA, WNT2

Column: Table2.xlsx-CCUPS-Cell_junction
Genes (18): ABI2, ACTN1, AJUBA, BBLN, CLDN1, DBN1, ECT2, FERMT1, GJA4, GJC1, MTDH, NPHP1, PANX1, PARVB, PDPN, SIGMAR1, SLC3A2, ZYX

Column: Table2.xlsx-CCUPS-Cell_proliferation
Genes (17): AXIN2, BRAT1, BUB1, BYSL, CDK1, CKS1B, EDNRA, LARP1, MCM10, MCM7, MELK, MKI67, MYC, NBN, PES1, TACC3, TGFBI

Column: Table2.xlsx-CCUPS-Angiogenesis
Genes (15): ADGRG1, CALD1, CD47, CXCL8, EPHB2, EPHB3, JUN, MED1, NAA15, NRP2, RHOB, SERPINE1, TGFBI, THY1, VEGFA

Column: Table2.xlsx-CCUPS-DNA_repair
Genes (15): CDK1, DDX11, FANCI, FOXM1, MSH6, NONO, NPM1, POLB, RFC3, RIF1, RTEL1, RUVBL1, SMC3, TRRAP, TTF2

Column: Table2.xlsx-CCUPS-Focal_adhesion
Genes (14): ACTN1, CCND1, COL1A1, COL1A2, COL4A1, ELK1, ITGA9, JUN, LAMB2, MET, PARVB, SPP1, VEGFA, ZYX

Column: Table2.xlsx-CCUPS-Transcriptional_repressor_activity_RNA_polymerase_II_transcription_regulatory_region_sequence-specific_binding
Genes (14): AEBP1, ASCL2, CEBPB, FOXQ1, GTF2IRD1, HES6, JUN, MYC, NFE2L3, TCF3, TCFL5, TGIF2, ZEB1, ZNF3

Column: Table2.xlsx-CCUPS-Transcription_factor_complex
Genes (13): AJUBA, BMAL2, CDK4, HES6, HMGA1, JUN, NAA15, NR4A2, PITX1, SOX4, SOX9, TCF3, TEAD4

Column: Table2.xlsx-CCUPS-Epstein-Barr_virus_infection
Genes (13): BID, CCNA2, CCND1, CD44, CDK4, CDK6, CXCL10, ICAM1, JUN, MYC, NCOR2, OAS3, SKP2

Column: Table2.xlsx-CCUPS-Proteoglycans_in_cancer
Genes (13): CCND1, CD44, COL1A1, COL1A2, ELK1, FZD3, MET, MYC, PLAU, TGFB2, TIMP3, VEGFA, WNT2

Column: Table2.xlsx-CCUPS-Cellular_senescence
Genes (12): CCNA2, CCNB1, CCND1, CDK1, CDK4, CDK6, CXCL8, FOXM1, MYC, NBN, SERPINE1, TGFB2

Column: Table2.xlsx-CCUPS-Hippo_signaling_pathway
Genes (12): AJUBA, AXIN2, BIRC5, BMP7, CCND1, FZD3, MYC, SERPINE1, STK3, TEAD4, TGFB2, WNT2

Column: Table2.xlsx-CCUPS-mRNA_binding
Genes (12): ALYREF, EIF2S2, IGF2BP3, LARP6, MYC, RBPMS, SAMD4A, SSB, STRAP, SYNCRIP, TPR, YTHDF1

Column: Table2.xlsx-CCUPS-Human_T-cell_leukemia_virus_1_infection
Genes (12): BUB3, CCNA2, CCND1, CDK4, ELK1, ICAM1, JUN, MYC, POLB, TCF3, TGFB2, TRRAP

Column: Table2.xlsx-CCUPS-DNA_replication
Genes (11): CDC6, CDT1, DBF4, DDX11, MCM10, MCM6, MCM7, POLA2, POLB, RBMS1, RFC3

Column: Table2.xlsx-CCUPS-Histone_binding
Genes (11): ATAD2, CHD6, CHD7, CKS1B, H2AX, IPO7, NAP1L1, NPM1, SCML1, SMARCA4, SMARCC1

Column: Table2.xlsx-CCUPS-Negative_regulation_of_cell_migration
Genes (10): CDH11, DUSP10, MIF, OSBPL8, RHOB, SERPINE1, STC1, SULF1, THY1, ZMYND8

Column: Table2.xlsx-CCUPS-Hepatitis_C
Genes (10): BID, CCND1, CD81, CDK4, CDK6, CLDN1, CXCL10, MYC, OAS3, SOCS3

Column: Table2.xlsx-CCUPS-Positive_regulation_of_translation
Genes (9): LARP1, LARP6, MYC, NPM1, PRMT1, SAMD4A, SOX4, SSB, YTHDF1

Column: Table2.xlsx-CCUPS-ECM-receptor_interaction
Genes (9): CD44, CD47, COL1A1, COL1A2, COL4A1, HMMR, ITGA9, LAMB2, SPP1

Column: Table2.xlsx-CCUPS-Positive_regulation_of_canonical_Wnt_signaling_pathway
Genes (9): ADNP, CDH3, COL1A1, PSMA7, RUVBL1, SFRP4, SOX4, TMEM9, WNK1

Column: Table2.xlsx-CCUPS-p53_signaling_pathway
Genes (8): BID, CCNB1, CCND1, CDK1, CDK4, CDK6, GTSE1, SERPINE1

Column: Table2.xlsx-CCUPS-Negative_regulation_of_translation
Genes (8): ENC1, IGF2BP3, ILF3, LARP1, PUS7, SYNCRIP, TRIM2, WFS1

Column: Table2.xlsx-CCUPS-Amoebiasis
Genes (8): ACTN1, COL1A1, COL1A2, COL4A1, CXCL8, GNAS, LAMB2, TGFB2

Column: Table2.xlsx-CCUPS-Transcription_cofactor_activity
Genes (8): CAMTA1, HMGA1, MED1, MTDH, PTPN14, SND1, TRIP13, TRRAP

Column: Table2.xlsx-CCUPS-Virus_receptor_activity; Table2.xlsx-CCUPS-Viral_entry_into_host_cell
Genes (7): CD81, CDK1, CLDN1, ICAM1, ILF3, SLC3A2, TYRO3

Column: Table2.xlsx-CCUPS-Canonical_Wnt_signaling_pathway
Genes (7): EDNRA, FZD3, NR4A2, SFRP4, SOX9, STK3, WNT2

Column: Table2.xlsx-CCUPS-Colorectal_cancer
Genes (7): AXIN2, BIRC5, CCND1, JUN, MSH6, MYC, TGFB2

Column: Table2.xlsx-CCUPS-Transcription_cofactor_binding
Genes (6): BAIAP2, CHD6, HMGA1, MYC, SMARCA4, UBE2I

Column: Table2.xlsx-CCUPS-Positive_regulation_of_epithelial_to_mesenchymal_transition
Genes (6): AXIN2, BMP7, COL1A1, LOXL2, PDPN, TGFB2

Column: Table2.xlsx-CCUPS-DNA_replication_1
Genes (5): MCM6, MCM7, POLA2, RFC3, RNASEH2A

Column: Table2.xlsx-CCUPS-Malara
Genes (5): CD81, CXCL8, ICAM1, MET, TGFB2

Column: Table2.xlsx-CCUPS-Chemokine-mediated_signaling_pathway
Genes (5): CCL20, CXCL10, CXCL11, CXCL8, CXCL9

Column: Table2.xlsx-GRN9348-Regulator; Table2.xlsx-GRN9348-Regulator_1
Genes (10): ELK1, ETV4, ETV5, FOXM1, JUN, MYC, SOX4, SOX9, TCF3, TEAD4

Column: Table2.xlsx-GRN9348-Target
Genes (458): ABCE1, ABI2, ABLIM2, ACLY, ACTN1, ADAMTS1, ADGRG1, ADNP, AEBP1, AGAP3, AHCY, AHNAK2, AJUBA, ALG5, ALYREF, AMMECR1, ANKRD16, ANLN, ANO6, ANTXR1, ANXA9, AP1M1, AP1S2, AP1S3, ASB9, ASCL2, ASIC1, ASXL1, ATAD2, ATIC, ATP11A, AUNIP, AURKA, AXIN2, B3GALT6, BAIAP2, BBLN, BBX, BCAT1, BGN, BID, BIRC5, BLACAT1, BMAL2, BMP7, BRAT1, BUB1, BUB3, BUD23, BYSL, C1orf198, C2, CADPS, CALD1, CAMSAP2, CAMTA1, CARS2, CASP2, CBFB, CCL20, CCN1, CCNA2, CCNB1, CCND1, CCNF, CCT2, CD44, CD47, CD81, CDC25B, CDC6, CDCA3, CDH11, CDH3, CDH6, CDK1, CDK4, CDK6, CDKN3, CDR2L, CDT1, CEBPB, CEMIP, CFB, CHD6, CHD7, CHI3L1, CHPF, CKAP2, CKAP5, CKS1B, CLCN5, CLDN1, CNPY3, COL11A1, COL1A1, COL1A2, COL4A1, COL5A1, COL5A2, CPLX1, CSE1L, CSGALNACT1, CSPP1, CTHRC1, CTPS1, CTSV, CXCL10, CXCL11, CXCL8, CXCL9, CXXC5, DBF4, DBN1, DBNDD1, DDX11, DEF8, DLGAP4, DNAAF5, DNAJC10, DNM1, DPY19L1, DRAM1, DUSP10, DUSP14, ECT2, EDNRA, EEF1E1, EHBP1, EIF2S2, EIF3B, EMC8, ENC1, EPB41L2, EPHB2, EPHB3, EXOSC5, EXOSC8, FAIM2, FANCI, FBN1, FCGR3B, FERMT1, FITM2, FOXQ1, FOXRED2, FZD3, GART, GDF15, GDPD5, GEMIN4, GFUS, GJA4, GJC1, GNAS, GOLT1A, GPCPD1, GPRASP1, GPSM2, GRINA, GTF2IRD1, GTF3A, GTSE1, GUCY1A1, H2AX, HABP4, HACD3, HAUS6, HES6, HILPDA, HLCS, HLF, HM13, HMGA1, HMGB3, HMMR, HNRNPDL, HOOK3, HSPH1, ICAM1, IFITM3, IFT56, IGF2BP3, IGFBP7, ILF3, INHBA, INTS13, IPO5, IPO7, IRAK1BP1, ITGA9, JADE3, KATNAL1, KICS2, KIF18B, KIF3C, KIF4A, KIZ, KLF4, KLF7, LAMB2, LAMP2, LAPTM4B, LARP1, LARP6, LDHB, LMNB2, LOXL2, LPCAT1, LPGAT1, LRRC8E, LSAMP, LSM5, LYAR, MACC1, MAP3K20, MAP4, MAZ, MCCC2, MCM10, MCM6, MCM7, MED1, MELK, MELTF, MEST, MET, MIF, MKI67, MMP11, MMP12, MORC2, MRPL57, MRPS17, MRTO4, MSH6, MTDH, MTHFD2, MXI1, MXRA7, NAA15, NAP1L1, NBN, NCF2, NCOR2, NEBL, NEIL3, NELFCD, NFE2L3, NIFK, NIT2, NMT1, NOC3L, NOLC1, NONO, NOP16, NPHP1, NPM1, NPRL3, NQO2, NR4A2, NRP2, NT5C3B, NT5DC2, NUFIP1, NUP205, OAS3, OSBPL3, OSBPL8, PAFAH1B3, PAICS, PALB2, PANX1, PARVB, PCDH17, PDCD5, PDLIM4, PDP1, PDPN, PDRG1, PEA15, PES1, PHF19, PHKA1, PHLDA1, PHLDA2, PITX1, PLA1A, PLAU, PLK1, PLS3, PLTP, POLA2, POLB, POLR1D, POLR1F, POLR1G, POU2AF1, PPAT, PPM1H, PPP2R5C, PRKAR1B, PRMT1, PROSER1, PRPF4, PRRC2A, PRRC2B, PSAT1, PSMA7, PTDSS2, PTHLH, PTP4A3, PTPN14, PUS7, PWP1, RAB31, RAE1, RANGAP1, RBM28, RBMS1, RBPMS, RFC3, RGS1, RHOB, RHOQ, RIF1, RIPK2, RLIG1, RNASEH2A, RNF43, RPN2, RPP40, RPS21, RRP12, RRP1B, RRP7A, RRP9, RSL1D1, RTKN, RUVBL1, S100A11, SAMD4A, SCD, SCML1, SDC3, SEC22C, SERPINE1, SEZ6L2, SF3B3, SFRP4, SGO2, SH3TC2, SIGMAR1, SIK1, SKA3, SKP2, SLC11A2, SLC17A9, SLC19A1, SLC1A4, SLC25A15, SLC29A1, SLC2A12, SLC3A2, SLC5A6, SLC6A20, SLC7A5, SLC9A7, SLC9B2, SLCO1B3, SLCO4A1, SMARCA4, SMARCC1, SMC3, SND1, SNX10, SOCS3, SORD, SPARC, SPIB, SPP1, SQLE, SRM, SSB, SSBP4, STC1, STK3, STRAP, SULF1, SYNCRIP, TACC3, TACSTD2, TBC1D16, TCFL5, TGFB2, TGFBI, TGIF2, TGM2, THEM6, THY1, TIMP3, TM9SF4, TMEM147, TMEM185B, TMEM41A, TMEM9, TMPO, TMPRSS3, TMTC4, TOMM34, TOP2A, TPR, TPX2, TRAP1, TRIB3, TRIM2, TRIM29, TRIP13, TRMT1, TRMT112, TROAP, TRRAP, TSPAN5, TSR1, TTF2, TTK, TUBB, TUBG1, TUBGCP3, TYRO3, UBALD1, UBAP2L, UBE2C, UBE2I, UBE2S, UGGT2, UTP25, VEGFA, WDR3, WDR4, WDR43, WDR74, WFS1, WIZ, WNK1, WNT2, XPOT, YTHDF1, ZBTB16, ZC3HAV1L, ZEB1, ZMYND8, ZNF3, ZNF503, ZNF696, ZNF74, ZNF853, ZYX

Column: Table3.xlsx-TFs-Mapped_IDs
Genes (22): BHLHE40, CEBPB, E2F3, ETV4, FOXM1, HMGB2, ID4, IRX3, KLF4, MYBL2, NFE2L2, PHF19, POU2AF1, PRDM16, PRRX1, SOX21, STAT1, STAT3, TEAD4, TFCP2L1, TGIF1, ZBTB16

Column: Table3.xlsx-GCUPs-UPGENES; Table3.xlsx-GCUPs-GENE_SYMBOL
Genes (194): ACTN1, ADAMTS9, AHSA1, ANGPT2, ANTXR1, APOE, AQP1, ASPN, ATP1B3, BGN, BHLHE40, BIRC5, BMP1, BUB1, C3, CBX3, CD44, CD9, CDC20, CDC25B, CDC6, CDH11, CDH3, CEBPB, CEMIP, CHEK1, CKS1B, CLDN1, CLEC5A, COL10A1, COL11A1, COL12A1, COL1A1, COL1A2, COL3A1, COL4A1, COL4A2, COL5A1, COL5A2, COL6A3, COLGALT1, CPXM1, CRABP2, CSE1L, CST1, CST2, CST4, CSTF2, CTHRC1, CTSB, CXCL1, CXCL8, DGKH, DTL, DUSP14, ECT2, EDNRA, ENC1, EPHB2, ESM1, ETV4, EXO1, FANCI, FAP, FBN1, FCER1G, FGD6, FKBP10, FN1, FOXM1, FSCN1, FXYD5, GDF15, GGH, GINS1, GJB2, GM2A, GPNMB, GREM1, GRINA, HSP90AB1, ICAM1, IFI6, IFITM1, IFITM2, IFITM3, IGFBP7, IL32, INHBA, ITGA5, ITGB5, ITGBL1, JPH1, KIF23, KIF2C, KLHL23, KRT80, LAMA5, LAMC2, LBR, LGALS1, LIF, LIPG, LPCAT1, LRP8, LY6E, MAD2L1, MCM2, MCM4, MCM7, MFAP2, MKI67, MMP11, MMP3, MMP7, MRTO4, MSR1, MYBL2, NEK2, NID2, NOTCH3, NOX4, NT5DC2, OLFML2B, OSGIN2, OSMR, PCOLCE, PDLIM7, PDPN, PGF, PHF19, PKM, PLA2G7, PLAU, PLXDC2, PMEPA1, PODXL, PRPF4, PRRX1, PTGS2, PTPN12, RAB31, RARRES1, RASAL2, RCN3, RRS1, RTKN, RUVBL1, S100A10, S100A9, SACK1D, SERPINE1, SERPINH1, SFRP4, SKP2, SLCO3A1, SNRPB, SPARC, SPHK1, SPP1, SRPX2, STAT1, STIP1, STK3, SULF1, SULF2, TEAD4, TFPI2, TGFBR1, TGIF1, TGM2, THBS1, THBS2, THBS4, THY1, TIMP1, TMEM158, TMEM185B, TNFAIP2, TNFRSF10B, TNFRSF11B, TNFRSF12A, TOP1MT, TOP2A, TPX2, TREM2, TRIM29, TRIP13, TSN, UBE2C, VCAN, VSNL1, YBX3, ZYX

Column: Table3.xlsx-GCUPs-Extracellular_exosome
Genes (46): ACTN1, AHSA1, APOE, AQP1, ATP1B3, BGN, C3, CD44, CD9, CDH11, COL12A1, COL1A2, COL4A2, COL6A3, CRABP2, CSE1L, CST4, CTSB, FN1, FSCN1, GDF15, GGH, GM2A, HSP90AB1, ICAM1, IGFBP7, ITGB5, LAMA5, LGALS1, MMP7, NID2, PCOLCE, PKM, PLAU, PODXL, RARRES1, RUVBL1, S100A10, S100A9, SERPINE1, SPP1, TGM2, THBS1, THBS4, THY1, TIMP1

Column: Table3.xlsx-GCUPs-Ubl_conjugation
Genes (41): AHSA1, BHLHE40, BIRC5, BUB1, CBX3, CDC20, CDC6, CEBPB, CHEK1, CRABP2, CSTF2, DTL, ECT2, ENC1, EPHB2, ETV4, FANCI, FOXM1, FSCN1, HSP90AB1, ICAM1, IFITM3, KIF23, KIF2C, LRP8, MCM2, MCM4, MCM7, MKI67, MYBL2, PKM, RRS1, RUVBL1, S100A10, SKP2, STAT1, STIP1, TGFBR1, TOP2A, TPX2, UBE2C

Column: Table3.xlsx-GCUPs-Cell_adhesion
Genes (28): CD44, CD9, CDH11, CDH3, CLDN1, COL12A1, COL1A1, COL5A1, COL6A3, FAP, FN1, GPNMB, ICAM1, IGFBP7, IL32, ITGA5, ITGB5, ITGBL1, LAMC2, NID2, PODXL, SPP1, THBS1, THBS2, THBS4, THY1, TNFRSF12A, VCAN

Column: Table3.xlsx-GCUPs-Integrin_binding
Genes (18): ACTN1, CD9, COL3A1, COL5A1, ESM1, FAP, FBN1, FN1, GPNMB, ICAM1, ITGA5, ITGB5, ITGBL1, LAMA5, SPP1, THBS1, THBS4, THY1

Column: Table3.xlsx-GCUPs-Human_papillomavirus_infection
Genes (18): COL1A1, COL1A2, COL4A1, COL4A2, COL6A3, FN1, ITGA5, ITGB5, LAMA5, LAMC2, NOTCH3, PKM, PTGS2, SPP1, STAT1, THBS1, THBS2, THBS4

Column: Table3.xlsx-GCUPs-PI3K-Akt_signaling_pathway
Genes (18): ANGPT2, COL1A1, COL1A2, COL4A1, COL4A2, COL6A3, FN1, HSP90AB1, ITGA5, ITGB5, LAMA5, LAMC2, OSMR, PGF, SPP1, THBS1, THBS2, THBS4

Column: Table3.xlsx-GCUPs-Apoptotic_process
Genes (18): BIRC5, BUB1, CHEK1, GREM1, IFI6, LGALS1, MCM2, RTKN, S100A9, STK3, SULF1, TGFBR1, THBS1, TNFRSF10B, TNFRSF11B, TNFRSF12A, TPX2, YBX3

Column: Table3.xlsx-GCUPs-Focal_adhesion
Genes (17): ACTN1, COL1A1, COL1A2, COL4A1, COL4A2, COL6A3, FN1, ITGA5, ITGB5, LAMA5, LAMC2, PGF, SPP1, THBS1, THBS2, THBS4, ZYX

Column: Table3.xlsx-GCUPs-Negative_regulation_of_cell_proliferation
Genes (16): CD9, CDC6, CXCL1, CXCL8, GPNMB, IFITM1, IGFBP7, INHBA, LIF, NOX4, PDPN, PTGS2, RARRES1, SFRP4, STK3, THBS1

Column: Table3.xlsx-GCUPs-Macromolecular_complex
Genes (16): BIRC5, C3, CD9, CHEK1, CLDN1, DGKH, HSP90AB1, IFITM1, IFITM2, IFITM3, NEK2, PTGS2, STAT1, STIP1, STK3, TOP2A

Column: Table3.xlsx-GCUPs-Pathways_in_cancer
Genes (16): BIRC5, CKS1B, COL4A1, COL4A2, CXCL8, EDNRA, FN1, HSP90AB1, LAMA5, LAMC2, NOTCH3, PGF, PTGS2, SKP2, STAT1, TGFBR1

Column: Table3.xlsx-GCUPs-ECM-receptor_interaction
Genes (15): CD44, COL1A1, COL1A2, COL4A1, COL4A2, COL6A3, FN1, ITGA5, ITGB5, LAMA5, LAMC2, SPP1, THBS1, THBS2, THBS4

Column: Table3.xlsx-GCUPs-Cell_division
Genes (15): BIRC5, BUB1, CDC20, CDC25B, CDC6, CKS1B, ECT2, KIF23, KIF2C, MAD2L1, NEK2, RUVBL1, SACK1D, TPX2, UBE2C

Column: Table3.xlsx-GCUPs-Positive_regulation_of_cell_proliferation
Genes (15): BIRC5, CDC20, CDC25B, ESM1, FN1, FOXM1, GREM1, LAMC2, LIF, OSMR, PGF, SPHK1, TGFBR1, THBS1, TIMP1

Column: Table3.xlsx-GCUPs-Host-virus_interaction
Genes (14): AHSA1, APOE, BIRC5, BUB1, CLDN1, CLEC5A, ICAM1, ITGA5, ITGB5, LRP8, LY6E, SKP2, STAT1, ZYX

Column: Table3.xlsx-GCUPs-Angiogenesis
Genes (14): ANGPT2, COL4A2, CXCL8, EPHB2, ESM1, FAP, FN1, ITGA5, PTGS2, SERPINE1, SRPX2, THY1, TNFAIP2, TNFRSF12A

Column: Table3.xlsx-GCUPs-Positive_regulation_of_cell_migration
Genes (14): CEMIP, CLDN1, COL1A1, EPHB2, GPNMB, ITGA5, LAMC2, MMP7, PDPN, PLAU, PODXL, SPHK1, TGFBR1, THBS1

Column: Table3.xlsx-GCUPs-Negative_regulation_of_apoptotic_process
Genes (14): AQP1, BIRC5, CD44, CLEC5A, GREM1, HSP90AB1, IFI6, MAD2L1, PDPN, SPHK1, TGFBR1, TGM2, THBS1, TIMP1

Column: Table3.xlsx-GCUPs-Hydroxylation
Genes (12): COL10A1, COL11A1, COL12A1, COL1A1, COL1A2, COL3A1, COL4A1, COL4A2, COL5A1, COL5A2, COL6A3, PKM

Column: Table3.xlsx-GCUPs-Cell_junction
Genes (13): ACTN1, CLDN1, ECT2, FAP, FSCN1, GJB2, ITGA5, ITGB5, NOX4, PDPN, PTPN12, TGFBR1, ZYX

Column: Table3.xlsx-GCUPs-Amoebiasis
Genes (11): ACTN1, COL1A1, COL1A2, COL3A1, COL4A1, COL4A2, CXCL1, CXCL8, FN1, LAMA5, LAMC2

Column: Table3.xlsx-GCUPs-Cytokine-cytokine_receptor_interaction
Genes (11): CXCL1, CXCL8, GDF15, IL32, INHBA, LIF, OSMR, TGFBR1, TNFRSF10B, TNFRSF11B, TNFRSF12A

Column: Table3.xlsx-GCUPs-Inflammatory_response
Genes (11): C3, CD44, CEBPB, CXCL1, CXCL8, NOX4, PTGS2, S100A9, SPHK1, SPP1, THBS1

Column: Table3.xlsx-GCUPs-Innate_immunity
Genes (11): C3, CLEC5A, FCER1G, IFI6, IFITM1, IFITM2, IFITM3, MMP3, S100A9, SKP2, TRIM29

Column: Table3.xlsx-GCUPs-Positive_regulation_of_angiogenesis
Genes (9): ANGPT2, AQP1, C3, CXCL8, GREM1, PGF, SERPINE1, SPHK1, THBS1

Column: Table3.xlsx-GCUPs-Positive_regulation_of_apoptotic_process
Genes (10): ECT2, LGALS1, PTGS2, SFRP4, STK3, TGFBR1, TGM2, TNFRSF10B, TNFRSF12A, TOP2A

Column: Table3.xlsx-GCUPs-Positive_regulation_of_gene_expression
Genes (10): CDH3, CXCL8, EPHB2, FN1, IL32, INHBA, LIF, SFRP4, TGFBR1, TREM2

Column: Table3.xlsx-GCUPs-Growth_factor_activity
Genes (9): BMP1, CXCL1, GDF15, INHBA, LIF, OSGIN2, PGF, THBS4, TIMP1

Column: Table3.xlsx-GCUPs-MicroRNAs_in_cancer
Genes (9): CD44, CDC25B, FSCN1, ITGA5, KIF23, NOTCH3, PLAU, PTGS2, THBS1

Column: Table3.xlsx-GCUPs-Integrin-mediated_signaling_pathway
Genes (8): COL3A1, FN1, ITGA5, ITGB5, ITGBL1, LAMA5, THY1, ZYX

Column: Table3.xlsx-GCUPs-Negative_regulation_of_angiogenesis
Genes (8): ANGPT2, COL4A2, SPARC, STAT1, SULF1, THBS1, THBS2, THBS4

Column: Table3.xlsx-GCUPs-Proteoglycans_in_cancer
Genes (8): CD44, COL1A1, COL1A2, FN1, ITGA5, ITGB5, PLAU, THBS1

Column: Table3.xlsx-GCUPs-IL-17_signaling_pathway
Genes (7): CEBPB, CXCL1, CXCL8, HSP90AB1, MMP3, PTGS2, S100A9

Column: Table3.xlsx-GCUPs-Gene_expression
Genes (7): ANGPT2, APOE, EDNRA, LIF, NOX4, RASAL2, TGM2

Column: Table3.xlsx-GCUPs-Cell_projection
Genes (7): ACTN1, ANGPT2, ASPN, CD44, PDPN, PTPN12, SPP1

Column: Table3.xlsx-GCUPs-Receptor_complex
Genes (7): EPHB2, ITGB5, LRP8, NOTCH3, OSMR, TGFBR1, TNFRSF11B

Column: Table3.xlsx-GCUPs-Phagosome
Genes (7): C3, ITGA5, ITGB5, MSR1, THBS1, THBS2, THBS4

Column: Table3.xlsx-GCUPs-Positive_regulation_of_protein_phosphorylation
Genes (7): BIRC5, C3, GPNMB, INHBA, PGF, SLCO3A1, TREM2

Column: Table3.xlsx-GCUPs-Positive_regulation_of_ERK1_and_ERK2_cascade
Genes (7): APOE, CD44, GPNMB, ICAM1, INHBA, NOX4, TREM2

Column: Table3.xlsx-GCUPs-Kaposi_sarcoma-associated_herpesvirus_infection
Genes (7): ANGPT2, C3, CXCL1, CXCL8, ICAM1, PTGS2, STAT1

Column: Table3.xlsx-GCUPs-Cellular_response_to_growth_factor_stimulus
Genes (6): ANGPT2, LRP8, SPHK1, TGFBR1, TGIF1, THBS1

Column: Table3.xlsx-GCUPs-Cellular_response_to_amino_acid_stimulus
Genes (6): CEBPB, COL1A1, COL1A2, COL3A1, COL4A1, COL5A2

Column: Table3.xlsx-GCUPs-Transforming_growth_factor_beta_receptor_signaling_pathway
Genes (6): COL1A2, COL3A1, GDF15, ITGB5, TGFBR1, ZYX

Column: Table3.xlsx-GCUPs-Viral_entry_into_host_cell
Genes (6): CLDN1, CLEC5A, CTSB, ICAM1, ITGA5, ITGB5

Column: Table3.xlsx-GCUPs-TGF-beta_signaling_pathway
Genes (6): FBN1, GREM1, INHBA, TGFBR1, TGIF1, THBS1

Column: Table3.xlsx-GCUPs-Cytokine-mediated_signaling_pathway
Genes (6): CD44, INHBA, LRP8, OSMR, STAT1, TGM2

Column: Table3.xlsx-GCUPs-TNF_signaling_pathway
Genes (6): CEBPB, CXCL1, ICAM1, LIF, MMP3, PTGS2

Column: Table3.xlsx-GCUPs-Relaxin_signaling_pathway
Genes (6): COL1A1, COL1A2, COL3A1, COL4A1, COL4A2, TGFBR1

Column: Table3.xlsx-GCUPs-Cellular_senescence
Genes (6): CHEK1, CXCL8, FOXM1, MYBL2, SERPINE1, TGFBR1

Column: Table3.xlsx-GCUPs-Malaria
Genes (5): CXCL8, ICAM1, THBS1, THBS2, THBS4

Column: Table3.xlsx-GCUPs-Host_cell_receptor_for_virus_entry
Genes (5): CLDN1, CLEC5A, ICAM1, ITGA5, ITGB5

Column: Table3.xlsx-GCUPs-Positive_regulation_of_inflammatory_response
Genes (5): CEBPB, LGALS1, PLA2G7, S100A9, SERPINE1

Column: Table3.xlsx-GCUPs-Positive_regulation_of_canonical_Wnt_signaling_pathway
Genes (5): CDH3, COL1A1, RUVBL1, SFRP4, SULF2

Column: Table3.xlsx-GCUPs-NF-kappa_B_signaling_pathway
Genes (5): CXCL1, CXCL8, ICAM1, PLAU, PTGS2

Column: Table3.xlsx-GCUPs-Negative_regulation_of_canonical_Wnt_signaling_pathway
Genes (5): APOE, CTHRC1, GREM1, SFRP4, STK3

Column: Table3.xlsx-GRN13911-Regulator; Table3.xlsx-GRN13911-Regulator_1
Genes (6): ETV4, FOXM1, MYBL2, PHF19, PRRX1, TEAD4

Column: Table3.xlsx-GRN13911-Target
Genes (161): ADAMTS9, ANGPT2, ANTXR1, APOE, AQP1, ASPN, BGN, BIRC5, BMP1, BUB1, C3, CD44, CD9, CDC20, CDC25B, CDC6, CDH11, CDH3, CEMIP, CHEK1, CLDN1, CLEC5A, COL10A1, COL11A1, COL12A1, COL1A1, COL1A2, COL3A1, COL4A1, COL5A1, COL5A2, COL6A3, CPXM1, CRABP2, CST1, CST2, CST4, CTHRC1, CTSB, CXCL1, CXCL8, DGKH, DTL, ECT2, EPHB2, ESM1, EXO1, FANCI, FAP, FBN1, FCER1G, FGD6, FKBP10, FN1, FSCN1, FXYD5, GDF15, GGH, GINS1, GJB2, GPNMB, GREM1, GRINA, ICAM1, ID4, IFI6, IFITM1, IFITM2, IFITM3, IGFBP7, IL32, INHBA, IRX3, ITGA5, ITGB5, ITGBL1, JPH1, KIF23, KLF4, KLHL23, KRT80, LAMC2, LGALS1, LIF, LIPG, LPCAT1, LRP8, LY6E, MAD2L1, MCM2, MCM4, MCM7, MFAP2, MKI67, MMP11, MMP3, MMP7, MSR1, NEK2, NID2, NOTCH3, NOX4, NT5DC2, OLFML2B, OSGIN2, PCOLCE, PDPN, PGF, PLA2G7, PLAU, PLXDC2, PMEPA1, POU2AF1, PRDM16, PTGS2, RAB31, RARRES1, RCN3, RRS1, RTKN, RUVBL1, S100A10, S100A9, SACK1D, SERPINE1, SERPINH1, SFRP4, SKP2, SLCO3A1, SOX21, SPARC, SPHK1, SPP1, SRPX2, SULF1, SULF2, TFCP2L1, TFPI2, TGFBR1, TGM2, THBS1, THBS2, THBS4, THY1, TIMP1, TMEM158, TNFAIP2, TNFRSF10B, TNFRSF11B, TNFRSF12A, TOP1MT, TOP2A, TPX2, TREM2, TRIM29, TRIP13, TSN, UBE2C, VCAN, VSNL1, ZBTB16

Column: Table3.xlsx-GRN63089-Regulator; Table3.xlsx-GRN63089-Regulator_1
Genes (7): BHLHE40, ETV4, FOXM1, MYBL2, PHF19, PRRX1, STAT1

Column: Table3.xlsx-GRN63089-Target
Genes (159): ACTN1, AHSA1, ANGPT2, ANTXR1, APOE, AQP1, ASPN, ATP1B3, BGN, BIRC5, BMP1, BUB1, C3, CBX3, CD44, CD9, CDC20, CDC25B, CDC6, CDH11, CDH3, CEMIP, CHEK1, CLDN1, CLEC5A, COL10A1, COL11A1, COL12A1, COL1A1, COL3A1, COL4A1, COL4A2, COL5A2, COL6A3, CPXM1, CRABP2, CSE1L, CST2, CST4, CTHRC1, CTSB, CXCL1, CXCL8, DGKH, DTL, DUSP14, ECT2, EDNRA, ENC1, EPHB2, ESM1, EXO1, FANCI, FAP, FBN1, FCER1G, FGD6, FKBP10, FN1, FSCN1, FXYD5, GDF15, GGH, GINS1, GJB2, GPNMB, GREM1, GRINA, HMGB2, HSP90AB1, ICAM1, IFI6, IFITM1, IGFBP7, IL32, INHBA, ITGA5, ITGBL1, JPH1, KIF23, KIF2C, KLHL23, KRT80, LAMC2, LBR, LGALS1, LIF, LIPG, LY6E, MAD2L1, MCM4, MCM7, MFAP2, MKI67, MMP11, MMP3, MMP7, MRTO4, MSR1, NEK2, NID2, NOX4, NT5DC2, OLFML2B, OSGIN2, OSMR, PCOLCE, PDPN, PGF, PKM, PLA2G7, PLAU, PLXDC2, PMEPA1, PODXL, PRPF4, PTPN12, RAB31, RARRES1, RASAL2, RCN3, RRS1, RUVBL1, S100A10, SERPINE1, SERPINH1, SFRP4, SKP2, SLCO3A1, SNRPB, SPARC, SPP1, SRPX2, STAT3, STIP1, STK3, SULF1, SULF2, TFPI2, TGFBR1, TGM2, THBS1, THBS2, THBS4, THY1, TIMP1, TNFAIP2, TNFRSF10B, TNFRSF11B, TNFRSF12A, TOP2A, TPX2, TREM2, TRIM29, TRIP13, TSN, UBE2C, VCAN, VSNL1
